Paper: PMC9816915
Source: Rummagene, which extracts columns of genes from supplementary tables. Genes are given as human symbols even where the study used another organism, and not in the table's order.

Column: main.nxml--Gene_name
Caption: the five target genes of LNCOG was predictive of the sensitivities of several drugs (**Table 4**)  Drug sensitivity analysis resultsCCBE1ANXA5ITGA5P4HA2EPHX3
Genes (5): P4HA2 ITGA5 EPHX3 CCBE1 ANXA5
